Source: Rummagene, which extracts columns of genes from supplementary tables. Genes are given as human symbols even where the study used another organism, and not in the table's order.

Genes (138): PLEKHA3, MRGPRX1, PATE3, RBFOX1, SALL3, CDH26, WDR1, PATE4, HCN1, MOCS1, OR9G4, AJAP1, XKR9, TENT5A, EFR3A, KHDRBS3, SLC22A10, KCNK9, CCNG2, SACS, MAF, AASDHPPT, BCKDHB, TMEM135, NR1D2, PCLO, COL8A1, PPP1R3B, VPS13B, API5, PANX1, CEP170, COL12A1, SUB1, GALR1, TARS1, PTPN5, MPHOSPH6, LRRC66, LRRC3B, HTR1E, TMEM37, HPF1, CACNA2D1, TRIM36, SYT10, NPSR1, IMPG1, KRT33A, DCBLD2, GLT1D1, NPR3, THAP6, RAB38, EPHA3, CTNNA3, KCNN2, PRELID2, MFAP3L, ADCY8, TMTC2, TMEM132D, COL22A1, OR52K2, CDK20, HELLS, HYLS1, PLD5, SCTR, ASAP1, FZD1, EML4, PPARGC1A, CDH13, MPC1, GABRG2, TTN, CD81, TSSC4, DLG2, SLC22A25, SLC22A24, SGCG, CXCL13, NPHP4, CYP2C9, TRIM21, GSDMC, SLC22A9, LRRC70, CDK14, SLC2A13, MMP16, ST3GAL1, TUSC3, HSBP1, KCTD16, CTTNBP2NL, ALG10, EEF2KMT, OR4C12, IZUMO1R, DCUN1D4, CYP2C18, CWH43, KRTAP17-1, ST8SIA4, REDIC1, MYOM2, CPEB2, ERI1, OR5AK2, COX6C, MSR1, WWOX, MUCL1, MCM5, DCD, CCNG1, CDH4, GUCY1A2, SLCO4C1, TBX5, PARM1, LRFN2, CCDC141, CNGB3, PPDPFL, ZNF518B, SLC22A8, BOD1L1, COX7A2L, KCND3, ZFAT, RPS6KA2, TESPA1, CYP2C19, RBM19
Column: 13148_2020_988_MOESM4_ESM.xlsx-Meblue_Gene-GREAT_version_4_0_4
Caption: 3: Table S5. We performed gene ontology (GO) analyses and found an enrichment of **4**  Additional file 4: Table S6. WGCNA module enriched genes and CpGs

Genes (96): ZNF621, RAPGEF2, DPYS, SENP8, SLC35F3, TACC1, SASH1, FGF5, ALDH1B1, NANOG, CDH9, RAPGEF5, EMX2, VWDE, TRIM33, TENM2, RASEF, ANXA10, STOX2, SUCNR1, OR9G4, FAM3D, ANO3, POU4F2, NR4A2, THSD4, CDCA7, UBD, IL15, MAS1L, BTC, R3HDM2, FANCF, BMP3, GJD3, UST, PCDH20, SEC24D, TMEFF2, FRMD3, EDNRA, CNTNAP5, NOAZFP, FNIP2, ZNF622, CAST, SMC2, ZBTB20, NPHP3, RANBP6, NXPE2, OR13F1, CDCA7L, ENPP6, KLRK1, ATP5PF, LSAMP, PCSK1, TOP2A, MANEA, MBNL1, KLRD1, STAC3, CTNNB1, AGTR1, SCIN, SYNPO2, TEX29, DIPK2A, NXPE4, SPOCK3, KCNK1, MARCHF1, SULF1, RAB11FIP2, TMEM108, IL33, SOX1, SYT6, SLC26A7, SLC2A14, PLEKHA2, FRAS1, FSCB, FUT9, SUCLG2, GAP43, SP3, MUC15, YWHAZ, SHB, DCSTAMP, SLC17A6, DTNA, PARM1, APP
Column: 13148_2020_988_MOESM4_ESM.xlsx-Meyellow_Gene-GREAT_version_4_0_4
Caption: 3: Table S5. We performed gene ontology (GO) analyses and found an enrichment of **4**  Additional file 4: Table S6. WGCNA module enriched genes and CpGs

Genes (6): FRMD1, DACT2, BRD1, RSPO4, ANGPT4, TAFA5
Column: 13148_2020_988_MOESM4_ESM.xlsx-Melightgreen_Gene-GREAT_version_4_0_4
Caption: 3: Table S5. We performed gene ontology (GO) analyses and found an enrichment of **4**  Additional file 4: Table S6. WGCNA module enriched genes and CpGs

Genes (5): PTBP1, DMRT3, EFEMP1, PLPPR3, DMRT2
Column: 13148_2020_988_MOESM4_ESM.xlsx-Mesaddlebrown_Gene-GREAT_version_4_0_4
Caption: 3: Table S5. We performed gene ontology (GO) analyses and found an enrichment of **4**  Additional file 4: Table S6. WGCNA module enriched genes and CpGs

Genes (160): ARHGEF10, ZNF778, RBM19, METAP2, CTDP1, PTPRE, GALNT12, CCNE1, URI1, ITPRIP, PLEKHG4B, OSBPL5, NMT2, DNAJB6, DNAJC5B, SLC24A3, FBLN1, VEZT, PXDN, INF2, MAPKAP1, ZNF789, SPACA7, ATXN10, ATP5MF-PTCD1, GNA12, SLC39A14, ZBTB18, PRKCZ, ZNF423, STX2, KBTBD11, GSTO1, GRAMD1B, SALL3, GLRX3, PDE10A, DLL1, FBXO2, WDR37, PDE7A, SRSF7, PTPRN2, FBXO44, GLG1, FGF4, FMOD, THBS2, TSPO, ATP5MF, PSMD13, TIMM13, HOXC6, SDHA, SHISA7, HACL2, WDR27, PCP4, HOXC12, FOXL1, C16orf78, C1orf174, TUBGCP3, KDM4E, ADARB2, GAPVD1, TCF3, NTAN1, SOX1, POLH, SMOC2, ADSS2, RIMBP2, LYZL1, INPP5A, LOXL4, ANGPT2, COMMD10, ATF6B, ALKAL2, CASZ1, DSCAM, SARDH, EDDM3A, FAM171A1, ANKRD11, DLGAP2, TNXB, SLC6A18, RNF113B, PRSS21, AMZ1, TDRP, PRR5, PROX1, PRDM16, FGF3, VIPR2, HABP4, ONECUT3, DYNC2I1, TPO, FTCDNL1, SCN3B, PDXDC1, TERT, PPP3CC, ANO1, SEMA6A, ADGRD1, COL15A1, SPHKAP, NKX6-2, CCR6, GSTO2, CSGALNACT2, GP6, SCP2D1, TEX29, TARDBP, DAW1, TMEM18, STOX2, ELANE, SFSWAP, FAAP20, ERMARD, GTPBP2, RFWD3, CHST8, HOXC11, CDC14B, NLRP6, LHX5, SLF2, RET, R3HCC1L, AGPAT5, SATB2, STK24, FBXO31, NLRP7, KCTD15, BAMBI, ZMYND11, GPR146, ANG, PAX2, ARHGEF16, SHISAL1, ATP9B, NFATC1, GALM, EBF3, TRAPPC11, ENDOD1, DBH, BTG2, ADGRA3, RPS6KC1
Column: 13148_2020_988_MOESM4_ESM.xlsx-Mebrown_Gene-GREAT_version_4_0_4
Caption: 3: Table S5. We performed gene ontology (GO) analyses and found an enrichment of **4**  Additional file 4: Table S6. WGCNA module enriched genes and CpGs

Genes (29): IZUMO3, JAM3, FECH, SPATA31E1, CSGALNACT1, NELL1, OR14A16, ONECUT2, BCL7A, WLS, BMP2, IMP4, SH2D4A, LY6H, CTSL, PTH, HJV, CPOX, OR11L1, ISX, FAR1, NCAPD3, LARGE1, TUBA3E, RPE65, SH3BP4, ST3GAL6, ANO5, RPS29
Column: 13148_2020_988_MOESM4_ESM.xlsx-Megreen_Gene-GREAT_version_4_0_4
Caption: 3: Table S5. We performed gene ontology (GO) analyses and found an enrichment of **4**  Additional file 4: Table S6. WGCNA module enriched genes and CpGs

Genes (268): MYOM2, TRIM42, SUGCT, CADM1, CNIH3, OR52J3, RNF144A, KLHL25, ASB1, USH2A, CDH13, RXRG, SLC24A5, PCLO, CDH8, PLEKHA3, VPS35, CDH26, CMPK2, WWC1, SLC14A2, RGS21, SPATS1, DCC, CDH2, ZFHX3, ADAMTS15, RBFOX1, NEDD1, KCNU1, NPAS3, IGSF10, RAB11FIP2, SNAP25, FBXO15, MCTP2, SSTR1, TMEM114, CHST9, UBE2E2, PPP2R2D, NR4A2, LDB2, KLF6, LAMB4, ETV1, SEMA6D, DCT, DCTD, EGLN3, KRT12, NXPE2, AGBL1, BNIP2, KHDRBS3, PDSS1, TENM2, PROX1, DCHS2, ACSS3, VRK1, TMPO, TENM3, SOX11, SORBS2, TMEM260, THRB, GADL1, CNTNAP5, OTUD1, SFRP2, PPFIA2, GPR151, PRKCQ, MAFB, ZP4, PRLHR, CCDC182, PFN2, ZNF507, ADAMTS5, DYRK1A, PID1, RYR2, RGS1, SHCBP1, RHBDD1, KCNK10, PSMD7, PCTP, OPCML, PMFBP1, NEK10, ZHX2, IGSF21, POU2AF3, CDH4, TRPM6, EEF2KMT, GFRA1, ASCL1, GKN2, TMEM132D, NOCT, BACH1, SMLR1, KCNH7, PIP4K2A, QTMAN, SOX14, NR1D2, PTCHD4, FOXG1, SETBP1, RCN1, C10orf90, ZDHHC14, DNAH14, COL4A4, MSRB2, MVB12B, FABP5, CACNG5, LMX1A, TWIST2, SYT16, PDLIM3, TNFSF8, ACTL8, PRKD1, NYAP2, HGF, PCDH17, CAMK2D, TINAG, SALL3, ACVR1, KCNH5, PBX3, CACNA2D1, SLC7A11, TAPT1, NTM, GLT1D1, AKR1E2, MEX3C, ATP10A, ARHGAP15, HS3ST3A1, TMEM200A, CRYBA4, RORB, NPR3, PACRGL, OR10G7, STAC, ADARB2, RBMS1, STT3B, ELAC2, ARRDC4, PELI2, SHH, GABRB3, HS3ST4, GARIN6, ARMC3, SMAD4, DHX15, MRM1, MN1, CSN3, SLC25A36, LHX1, PABPC4L, SEMA3C, MMRN1, URI1, PSIP1, OPN5, GPR65, IGF1R, CABS1, ZNF385D, APBB1IP, ANK2, SFMBT2, STRA8, PMCH, KCNJ6, CLDN18, APAF1, TTC21B, ZNF703, BMP10, LAMB1, ZNF536, ARPP21, TTN, KCNIP4, MAF, STAB2, MBIP, BRMS1L, BNC2, GPR139, TNC, PRKCA, ICE1, SNX9, DGKB, PTPRC, OR10D3, HSBP1, LRRC3B, GCA, TARS1, IGF1, PMP2, FOXB1, KRT20, NRP1, GPRC5B, TSC22D2, GRIK1, KIF21A, KDM8, VRK2, GRIP1, MLIP, TSHZ3, ACVR1C, CHL1, NETO1, CNTN6, KRT40, NOG, SMYD2, RPS6KC1, ESRRG, SV2B, CSRNP3, MSI2, P2RY12, PAX6, SCN1A, PPARGC1A, ITGB6, ADAMTS16, SLCO3A1, NRSN1, MKKS, ARHGAP20, INHBA, KIAA1217, DYNLRB2, DNER, CAND1, TFAP2A, PFKP, GALNT3, CPNE8, FOXA1, CNOT4, ADAM12, DAOA, PPP2R2B, OR10S1
Column: 13148_2020_988_MOESM2_ESM.xlsx-Table_S4-Age_related_hypermethylated_DMRs_and_closest_genes_with_OMIM_genes_annotated
Caption: studied the DMRs showing significant evolutionary (GERP ++ score > 1.7) constraint (Additional file **2**)  Additional file 2: Table S4. Age related hypermethylated DMRs and closest genes with OMIM genes annotated

Genes (187): KCNQ1, POU3F3, KLHDC7B, PTPRS, AKT3, FAAP20, NPHP4, RPL27A, YPEL4, HOXC11, ADGRD2, RBBP8NL, PLCB4, HR, CELSR2, HOXB5, MLXIP, PAX2, KCNA7, WHR1, OTOP1, SLC66A1, SALL3, LCK, CCND1, HEATR6, TNXB, ERMARD, SYT6, FGF3, DRAXIN, KDM4B, CAPZB, CD180, OST4, CFAP184, ALOX5AP, DNAH2, APOD, PPP1R2, CKAP4, SMUG1, GMDS, DENND2B, S1PR5, MAST4, TLX1, CBLN3, WDR27, RABAC1, KMT2B, EPS8L1, AKT2, NBPF1, DDIT4, ATF6B, HOXB6, UBTF, GATA5, CNTD1, SDCCAG8, DLL1, THBS3, HAGHL, KCND3, SERPING1, PRDM16, TRIO, PCOLCE, FBXO2, SLF2, CDH22, TNRC6A, SCARB1, ZDHHC4, UNCX, PINX1, SLC17A7, PRKCZ, ZNF853, GALM, CADM1, PRSS50, SOX1, CBX5, SOCS3, DDX20, XKR6, RCOR2, TMEM59L, SRSF7, VPS18, CTTN, EYA2, HRH2, GFY, SCCPDH, ARHGEF1, CROCC, EVX1, AGTRAP, PSMB8, NFATC2, STOX2, TIMM13, CD40, METRNL, GATA3, NCOR2, MICALL2, HIBADH, ARHGEF16, DLL4, RBBP6, ANO1, PHYKPL, ATXN7L3, GTF3C4, SPACA7, CA4, LAMP5, THBS2, KCNG1, CFAP251, CDKN1C, TTC9B, CRLF1, EPHA4, FAM53A, IRS2, URI1, CRYBA2, PXDC1, HDAC1, CIAO3, AGBL5, ZMYND8, HAND2, HOXC12, COL23A1, ENPP6, NKX1-1, PAX3, FAT1, CEP44, LBX1, OTULIN, SLC22A23, SHANK2, BARHL1, QRFP, PRRC2A, KLF14, SMIM19, VDAC3, CHST8, ADRA2C, POLR1G, MTX1, TPCN2, ASCC1, EXOC3, FOXC1, BCL7A, DHX16, FBXO44, COA3, TBC1D14, PPP1R18, FIBCD1, BAG6, B4GALNT1, PPP1R12C, AJAP1, GDPD5, ATP9B, ARID3C, SFN, CCNE1, HOXC10, KLHL35, NUAK1, PEPD, MKLN1, SLC9A3, AHCTF1, IGFLR1
Column: 13148_2020_988_MOESM2_ESM.xlsx-Table_S4-Age_related_hypomethylated_DMRs_and_closest_genes_with_OMIM_genes_annotated

Genes (596): MC3R, NPVF, GABRG2, LRFN2, BOD1L1, TECRL, TRIML1, PSMD7, FOXG1, DAD1, GRIA4, ADGRL2, ANKRD30A, FIGN, NECTIN3, KCNJ6, TENM2, ROBO1, NYAP2, ZMYM5, GALR1, GALNT3, ARL4C, EFNB2, HTR3B, MAGI2, DSCAM, LRRIQ3, GCG, RORB, KRTAP9-9, NDST3, SLITRK6, SYBU, MBIP, GKN2, TSC22D2, IGSF21, LRATD2, ANK2, VEZT, HTR3A, MTNR1A, HGF, NSUN6, SLC10A2, STRA8, ZNF217, MS4A7, KCNK9, TMEM229A, KDM8, VPS35, CSN3, SPP2, DOK5, DCSTAMP, SCN5A, GRIK1, PAPPA, VWC2, TINAG, OR9G4, CRYBA4, PDLIM3, GRM3, TTN, ZIM2, CDH10, LINGO2, PTH2R, FBXL7, MC4R, HAO1, VRK1, CAAP1, TNFSF8, TMC3, EPHA7, CACNG5, CADPS, CACNA2D1, RBFOX1, NAALADL2, RGS21, GPR139, SVEP1, FGF20, MYCT1, ZNF462, EDNRB, OXGR1, ESRRG, CSRNP3, RBM11, LZTS1, PRR20E, FBXO15, POM121L12, SMAD4, ZPLD1, ZNF804A, NETO1, BASP1, PLK2, RAD23B, TLL1, MRPL39, GALNTL6, F11, GPC6, TNFSF13B, FAM241A, SMC2, RERGL, INPP4B, TARS1, RYR2, KCNJ16, GRB14, BACH1, WWC1, IL1RAP, ZC3H12C, SS18, POU3F2, RGS18, MN1, ADAM29, ACTL8, SNAP25, BRMS1L, SI, RAB11FIP2, BLID, RGS11, CNRIP1, SETBP1, SEMA5A, GULP1, ADNP, SUGCT, NEK10, DSEL, POU4F1, CDH7, HSD17B2, DPT, GFRA2, MAP2K6, SORBS2, MDFIC, PPP1R1C, CBLN2, TUSC3, TRIM42, LRRC55, ATOH1, DPPA4, FRG1, KLHDC4, ADRA1B, MSRB2, KCTD3, TMEM132D, CDH8, KCNK10, KLRD1, OR52J3, PMCH, HS6ST3, DAOA, CAND1, MSR1, TBCK, MEX3C, NALCN, PCTP, ST6GAL2, MMRN1, P2RY1, KRTAP8-1, ZC2HC1A, OPCML, FBXO4, PCLO, RHBDD1, TYRP1, DCDC2C, HSD3B1, ADAMTS15, P3H2, QTMAN, GPC5, POU2AF3, TSLP, FOXP1, EEF2KMT, PMP2, RTKN2, OR10D3, GRIA1, PPFIA2, TMEFF2, ADGRA3, COL22A1, PRELID2, SLITRK1, LRIT2, KLHL1, MYO16, GRM7, PRKCA, DEFA4, CPA3, SFMBT2, SEMA3A, CADM2, EGLN3, KCNV1, VRK2, AGBL1, DKK2, ELAC2, SLC14A2, LRFN5, MTX2, PMP22, SRD5A1, CDH9, CD109, CMPK2, FABP5, CXXC4, SACK1B, PBX3, CHST9, SHCBP1, TMX3, LGR5, OTOR, FSIP2, CNTNAP2, CNOT4, CLSTN2, IRX1, LRRC3B, NR1D2, CTNND2, ADAM28, PLXNA4, OR9I1, NCAM2, NEDD1, PROX1, BTBD3, ISX, PLA2G4A, MGST1, CA10, EYS, TMEM121, NRSN1, KRT40, KRTAP1-5, CCBE1, EDRF1, ZFP64, SLCO3A1, SEMA3C, PIK3C3, OTUD1, ANXA1, SSTR1, LMO3, GK2, CDH2, CBLN4, IGSF10, LDB2, LYPLAL1, PABPC4L, MKKS, NOVA1, DHX15, PLXDC2, DCHS2, PRDM2, PLEKHA2, CLDN17, ARL14EP, ITPRID1, FOXB1, KLRK1, OLFM3, KRTAP11-1, PMAIP1, SLC24A5, TSHZ2, ANTXR2, BRINP3, ST8SIA6, SV2B, JAG1, SLIT2, IGFBP3, KCNIP4, USP29, EPHA5, UGT8, RASSF9, GFRA1, ACTR3, GRIP1, SEMA6D, S1PR1, SCN7A, FZD8, ZNF507, HS3ST3A1, GCA, NPAS3, CABS1, PRLHR, MITF, PFKP, GYG1, FAM114A2, RNF144A, MAP3K7, TGFB2, COL11A1, KIF2B, TENM3, PTPRR, PCDH20, SNX19, SLC7A11, SLC25A46, TAFA1, FAT4, RAET1L, SCN1A, CCNG1, BMPER, CHD6, NDST4, MALRD1, LGALS13, CACNB2, SH3BP4, SEMA3D, SPOPL, DGKB, C8orf48, CRBN, TRPM3, WWOX, XIRP2, ARRDC4, TLR4, BMP2, DCT, KRT76, TMEM114, MAF, ZNF521, GORAB, MAT2B, AKR1E2, SEMA3E, UBE2E2, CNTNAP5, LAMB4, PPP2R2B, KCNH5, TNC, VIM, CDH20, DKK1, GPR151, TP63, KHDRBS3, PSPC1, PID1, HNRNPA3, KCNK1, KIF16B, CLINT1, LLPH, HBZ, NR4A2, ROBO2, NPR3, ETV1, LRRN1, CSMD1, ITGA1, DPP10, TMPO, TRIB1, ARHGAP15, ARMC1, USP25, SESN1, GATA3, TAPT1, DCN, LRRC7, NRP1, MECOM, DOK6, EMP1, TRIQK, TSHZ3, NPSR1, ZNF385D, NOG, STXBP6, DYRK1A, BMP10, APOB, SLC38A11, SPATA19, RGS1, ACVR1C, PCDH18, PODXL, NMBR, HAS2, CHL1, ULBP3, CDH4, SMYD2, ZFHX3, INO80D, GLT1D1, ITPRID2, ZNF474, GAP43, DIPK2A, CDH13, CYP4F3, IL15, ACSS3, CELF2, CAMK2D, PDE6H, KIAA1217, RNASE3, FLRT3, CNTN4, USH2A, STIM2, MED10, PLEKHA3, ADAMTS5, TTC21B, ARSJ, EDIL3, TFEC, MYH1, SMLR1, KRTAP3-1, CYP7B1, C11orf87, TMEM200A, PRKCQ, KCNJ2, CUBN, TMTC4, NXPH2, ACTBL2, LRRTM4, KCNH7, NMUR2, HNMT, KCNU1, SLC35F3, CTBP2, ADAMTS16, ACTR3B, SPHKAP, SOX5, GSDMC, SCN10A, NRIP1, C10orf90, PTCHD4, GPR65, CPEB2, SFRP2, RPE65, GRIN2A, DACH1, DNER, THRB, ZFAT, HMCN1, KRT77, SYNE1, IFNG, GABRB2, MYOM2, KRTAP19-8, LDAH, DCC, LRRC4C, PACRGL, GMNC, RNASE2, KIF4B, JAKMIP2, ETS1, METAP2, NXPE2, OR10S1, COL4A4, PCDH17, RIT2, OPN5, ACVR1, INHBA, KCNJ15, KRTAP20-3, GPR37, MEX3B, ALX1, BNIP2, CNTN6, ANKRD7, FOXA2, SYNPR, KIRREL3, PPM1A, GHR, PRKD1, LARP7, SYT16, P2RY12, HSBP1, GOLIM4, SERPINB4, SHISA9, ARMC3, ST3GAL1, OR13F1, NRXN3, RIMS2, NFE2L3, DPP6, MMS22L, PCP4, TFPI, SGCZ, PPARGC1A, NRP2, HNF4G, CDH11, KLF6, LMNTD1, KRT20, PKHD1, MOCS1, MLIP, ICE1, JPH3, CDH19, CDH5, SCN3A, MS4A6E, STAC, CDK5RAP2, SGCD, ARPP21, IGF1, ZFHX4, NALF1, CDH26, OR4E2, MPDZ, DYNLRB2, TAFA4, NTM, OR5AK2, BRINP1, SPATS1, LSAMP, SOX11, LUZP2, DEPDC1, ERCC4, HS3ST4, PRG4, HS3ST3B1, RGPD4
Column: 13148_2020_988_MOESM3_ESM.xlsx-Hyper_GREAT_enriched-Unnamed_1
Caption: CpG associations in ± 1 Mb for genes than expected by chance (Additional file **3**)  Additional file 3: Table S5. Enriched gene lists by GREAT in hyper- or Hypomethylated regions

Genes (414): SCRIB, PLD2, GPR146, ACYP2, PTH2, INSIG1, PTGR3, AQP4, SYT3, PAX1, NKX1-1, SCARB1, ARID3C, SLC17A7, LRRC3, PINX1, CYP4F22, DNAJC3, NMRK2, GATA5, DENND2A, SOX1, SORBS3, RPN1, KCNJ5, SH3BP4, ADRA2C, BID, IZUMO1, RNF151, FOXC1, TULP2, CALML6, KCNF1, NKD2, TIFAB, DHX16, B4GALNT1, GTF3C4, PPP1R2, RNF26, EPS8L1, SMIM21, ZNF511, DLGAP2, ERMARD, PXDN, ATP2C2, SLC26A11, SYT15, TIPE1, AKT3, RPL12, IVD, FAM53A, TFF2, ZNF853, SEMA6B, TGFBRAP1, MSMP, IDH3B, ATP6V1B1, GID8, FOXL1, TDRP, RTN4RL1, CHST15, CPNE7, STX2, SGSH, ENPP6, ANO1, CROCC, XKR6, EYA2, C19orf53, PAX2, PTPRF, GNG7, OTOS, BRD9, IRF8, KMT2B, MNT, PPP5C, CIMIP5, SCP2, CIAO3, TGM5, TIMM13, FAM168B, NTF3, FIBCD1, TRMT2A, CRB2, TBC1D14, FAAP20, KLF11, FOXF2, ARHGEF16, CFAP100, TBX21, ZNF354A, VAV2, FBXO44, ETFB, STRADA, GK5, ZNF354B, PXDC1, SHMT2, SOX4, ARHGEF10, HSBP1L1, ZDHHC4, VAX2, IRS2, SMOC2, EPHA4, CCDC8, SNX19, SLC22A23, GFY, FAM167A, LENG8, MCAM, DPEP2, GATA2, TNRC6C, IFI30, HOXC11, KCNIP1, PHYKPL, PRELID3A, EXOC3, FAM3B, SHKBP1, NBPF1, OST4, SDCCAG8, GHRHR, AHDC1, ADGRA3, SLC5A1, URI1, ZNF536, RD3, TRAPPC11, PLCB4, ASB6, CYS1, TUBA3E, CYP2W1, COL23A1, VDAC3, NEUROG3, PRSS50, LHX5, G0S2, ENTPD6, COA3, STRBP, FBXO31, S1PR5, TDRD5, CCNE1, CFAP251, SALL3, B4GALNT4, NKX2-5, AGTRAP, C8orf74, ALX4, PRRC2A, ZBTB8A, LCK, TTYH2, CPLX1, CCDC47, WDR27, TMEM59L, CAPZB, TRPM2, SPACA7, CRYBA2, PIGZ, HAGHL, FBXO2, TTC9B, NUMBL, ACD, FGF3, RHOF, RSL1D1, CHST8, YPEL4, C1QTNF1, GALM, ENTREP3, RIMBP3, PNLIPRP1, ALOX5AP, MEAK7, CEP120, PUF60, POLR1G, LAMP5, SMOX, TSPAN15, ZXDC, LHX3, SERPING1, HOXB6, CDPF1, TGM7, MVD, SLC35G5, PPP1R18, ARHGEF18, ARHGAP39, PRPH, RCOR2, RPA1, NXPH4, SMIM19, GPR45, DRAXIN, EDDM3A, RABAC1, EXT2, IGFLR1, GPC1, ZNF138, CPXM2, ATXN7L3, STOX2, TUBGCP3, PRDM16, TEX35, BCL7A, GDPD5, OSBPL7, HAND1, UGGT2, TMEM250, SLC9A3, TMEM109, ARHGEF4, IZUMO2, LGR6, EBF3, C1QL4, PPP1R12C, IFITM1, EN2, IMP4, DAPK3, PLVAP, MMP21, CCBE1, WHR1, CPA6, CKAP4, ARHGAP45, SCN2B, SHANK1, ZNF251, PEPD, FAM20C, KCNMB1, PCGF2, TNRC6A, RFPL2, TBX15, NSD2, IRX1, TNK2, PRL, RHCG, SHH, AGBL5, SLF2, DDX20, DENND2B, GLRX3, LTBP4, SOHLH1, TMEM18, CRLF1, TLE5, HDAC1, PDGFA, RASSF1, PALM, CYTH3, NELFA, PCOLCE, CFAP184, QRFP, CCDC57, BARHL1, CFAP43, DOHH, PTPDC1, BFSP1, AQP6, SNAI3, ZIC5, RILP, CACNB1, COXFA4L2, LBX1, MRPS9, CNTD1, DACT2, SPATA3, FOXK1, CBLN3, DGCR8, CLYBL, MYT1L, PLEKHJ1, KDM4A, HOXB5, DPEP3, CALCOCO2, TWIST2, NTMT1, AP5Z1, ASCC1, ADGRD2, CXCL12, DNAH2, PARP1, RPL27A, THBS3, ZNF407, PRKCZ, FADD, LYZL1, PRDM6, SLC66A1, BAMBI, ZNF273, PCGF3, PSMB3, GTPBP3, PPDPF, UTS2R, RBBP6, METRNL, SRSF7, KCNQ1, ZBTB43, ZNF32, CCR6, TARDBP, HOXC10, MNX1, OPA1, KCNJ1, PAX3, VPS18, CAT, ADRA1D, PSMB8, ATP9B, ECHDC2, ALOX5, XRN1, HR, HS1BP3, USP42, SFN, PRSS33, PRSS21, OTOP1, THBS2, KCND3, TSPYL6, STAT5A, SLIT1, KCNA7, KLHDC7B, BNIP1, CCDC107, HOXC12, DLL1, ATN1, CALY, SMIM24, CBX5, AFG3L2, PAX5, HERPUD2, ZNF680, HRH2, MLXIP, MTX1, CYRIA, FOXF1, LMX1B, TLX1, ZC3H7A, SIX3, ZNF107, POU3F3, HMX1, RBM19, PDLIM2, GSTO1, CELSR2, APOD, RIMBP2
Column: 13148_2020_988_MOESM3_ESM.xlsx-Hypo_GREAT_enriched-Term_Name
Caption: CpG associations in ± 1 Mb for genes than expected by chance (Additional file **3**)  Additional file 3: Table S5. Enriched gene lists by GREAT in hyper- or Hypomethylated regions

Paper: PMC7735420
